Paper: PMC6513996
Gene lists read by software from the paper's tables and supplementary files (Rummagene). Names were converted to human gene symbols, whatever the organism studied; row order is not kept.

Column: 41598_2019_Article_43765.nxml--Surface_marker
Genes (6): CDH5, KDR, LYVE1, PECAM1, TEK, VCAM1
